Gene lists read by software from the paper's tables and supplementary files (Rummagene). Names were converted to human gene symbols, whatever the organism studied; row order is not kept.

Genes (828): COL4A3, ZBTB5, TECR, SCRIB, MST1R, DVL2, FGG, PTPRS, ATAD3B, CROCC, PDE3A, LMO4, DIRAS1, RCOR1, PTPN23, KCNC1, CUX2, CHML, HUNK, GALC, NRAS, EGFLAM, KRI1, CCDC34, LRATD2, UPF2, ITPR1, ALPI, APBA1, KMO, EDN1, FBN3, MICAL3, COL6A6, CCDC86, TPTE, RASGRF2, RUNX2, LAIR1, KIAA1217, ZNF652, ZFC3H1, BCLAF1, ELAPOR1, MFSD1, TNFRSF6B, KNL1, KRTAP5-7, ZMYM3, SCEL, RASD2, HSPG2, GRIP2, UTP6, MICAL2, SACK1H, DAB1, GABRA6, GRIK3, PUM2, ATP8B3, NFIB, CD19, RASGRP3, CEP41, FASTKD2, DYRK1B, EOMES, MACF1, XYLB, PARP6, EXT2, BTAF1, NOTCH1, CACYBP, CADM3, CLYBL, OPCML, MON1B, SATB2, CFAP65, ZNF24, HYDIN, LGALS9C, OR5M9, RETREG3, LUZP2, PTPRJ, AQP5, NEUROD1, MGAT4A, TGIF1, IL2RB, CYP4V2, EIF5AL1, IRS1, MAN1A1, FBXO10, ARMC3, TP53INP1, RUBCN, FAF2, ZNF474, GPR26, SYK, GTF2H5, EFCAB14, OAS3, SOX6, MED25, KLC2, GMPR, MLXIP, TMEM184A, RBM15, ATM, CNNM3, KRAS, HTR2B, NR4A3, DFFA, RHBDD1, NFATC4, DPYSL4, ADAT3, NLRP11, AHNAK2, KCNJ3, PSMA8, MPZL2, OBSCN, SEC23B, PAX7, OTOR, LAMP2, GPR149, GTF2IRD2B, LRRTM1, MFN2, OR6K2, PGPEP1, TRIM31, SH3D19, EMP3, WASHC1, PKN1, WDR5B, BCAT2, PCDH7, PLA2G4E, CAVIN1, RPAIN, CPLANE1, QKI, DMTN, TMEM160, COG1, ATP13A1, HDHD5, CDYL2, OXNAD1, KCNN1, PTGER4, LRP8, OCEL1, GABPB1, PCYOX1L, PKD1L1, RPS24, CX3CL1, EVA1B, CASS4, CPTP, PRELP, ING5, STN1, EHMT1, WDR36, CCT6B, BTBD9, PHACTR4, RASSF7, WFIKKN1, DEFB110, POP4, NXPH3, PHF21A, PDE5A, CCSER1, ARFGAP1, SYBU, HOXC13, EPHA5, TSHZ2, PIK3CB, CNN1, RELN, SSTR5, ZNF875, RPAP1, ZNF717, SCN11A, SPATA18, PKP2, ABCA2, RAPGEF2, IGSF3, ZNF561, GDA, USP35, COASY, THEMIS, CDC42BPB, CTBS, P2RX6, HLCS, QRFPR, HGF, SP1, CCDC59, CAPN12, PATZ1, ATRX, IL2RA, GABRG1, SLC2A4RG, PDE4A, CAND2, PARP14, USP6, ZDHHC22, YPEL2, SPTBN5, CMYA5, U2SURP, ADGRF1, MS4A15, MDN1, PTPN13, ACOT12, RBBP5, ADAMTS20, EFCAB7, AK9, MTHFD1, EGFR, CARMIL3, SPEN, LTBP1, ME2, ATP10D, AIM2, MAP3K4, OR8S1, MCFD2, KIAA0513, YOD1, CDRT15L2, PLXNA4, NOS1, SHISA6, ACAN, ZNF37A, ZNF777, FCHO2, PTPRF, ZNF142, ENC1, ENPP5, PPM1A, PMM2, FBRSL1, MATK, BLOC1S6, WDR91, CLTCL1, HSF1, ADRA1A, PSD2, ZFYVE26, EP300, NCAPD2, PARP4, PPP2R2C, ZDHHC20, KIF16B, USP12, PARP12, EGLN3, IFT74, TP53, TGM3, IRS2, CLTC, ANO8, SESN2, LANCL1, HGD, GEMIN5, MRGPRG, OR1L6, ZBTB1, ATXN2, WNT6, GLG1, CD55, USP36, SERF2, NELL1, AQP2, LARGE1, MAP3K9, MEI1, CILP, GTPBP8, C3AR1, SPEF1, CSNK2A1, DONSON, COL1A1, SLC35F3, CDC25B, CUBN, FAM120B, ALMS1, AKAP6, SPEG, ZBTB11, TYMP, KITLG, SCGB3A2, RPH3A, TMEM198, SLC39A1, SNX13, FADD, NFAT5, DCLK1, KANK4, EIF1AX, GPR137, WDR1, POLR3B, ROR1, MAPK4, PTPRB, MAPK14, SAMD5, ZNF77, SMG7, GNA13, TREML4, CACNG3, SIKE1, CES2, SCNN1G, TSC22D4, KIF21A, VAMP4, CCDC102A, INO80, FLNC, PDGFRA, FIGNL2, BRAF, VPS39, IGSF9, ADAMTS2, EPB41L1, ABCA12, FAM110A, FGD5, MYLK3, DIAPH3, SHPRH, PHGDH, ICAM5, SSC4D, RNF138, IFNA10, UBE2H, DNHD1, C5orf24, CSMD3, MKLN1, ZNF275, PCDH10, HEPHL1, CNTFR, FOXK1, SAFB2, RCHY1, FTCD, GMNC, ITIH5, EPHA7, FLVCR1, WWTR1, RBMX, UPRT, SLC6A15, GK3, SLIT3, CIMAP1C, NUCKS1, CEACAM18, TCL1A, THAP4, P2RY4, MAG, OR2V2, EPHB3, CDHR1, MAP4K1, TPO, SLFN5, RCSD1, CTSD, FAM25G, ZNRF1, PKP3, DLK2, EXOC4, MMP26, CELF2, SLC8A1, OS9, HAL, ZFP41, KRT6B, BDP1, SAMD15, PCDH19, TMEM41B, ANO2, HUWE1, IL5RA, TNS3, ZNF808, COL26A1, MESP2, SPTB, LASP1, RECK, MUCL3, TRIM13, DHTKD1, TBC1D8B, GBF1, CC2D1A, F10, IRF4, SCAND3, PDHA1, CMTM1, RBBP4, SGO1, PCDH17, COX19, UBXN10, CYP2S1, CENPF, CFB, AQP4, CSMD1, DVL3, TOX2, LEFTY2, GALNT13, RETREG2, COL12A1, TAP2, SBF1, CHD4, KCNJ13, NMUR2, PDE8A, TNS4, KIAA1614, FER1L5, KDM5C, PRPSAP1, TMED9, CAMTA1, TMEM11, RHPN1, CREB1, DYNC1LI2, ARVCF, DCHS2, ITGBL1, PISD, POLD1, TFAP2D, CDC25A, CAND1, TNR, GTF2F1, CD34, CHST10, ZNF229, TEX12, UBA3, NLRP5, NKX3-1, MUC5B, LGALS8, MRPS10, FSD1L, CD180, SCD, BMP3, MBIP, MCTP2, ASPH, BCORL1, WDR18, GPRIN2, DPPA5, PLEKHF1, SREK1, SRCIN1, IFT88, DHCR7, ATP11B, SEMA3G, DMD, OLFM1, SPIN4, ST3GAL6, NEB, MBD5, ANKRD13C, EPS15L1, PLA2G4C, DCTN1, GNPTAB, HOXA3, SYPL2, EIF2AK4, TSPAN19, CEBPG, ADGRL3, DENND1C, NALCN, SCHIP1, COL19A1, HOXA9, DNASE1, FOXG1, PPP1R14B, CCND1, RASL10B, ABCA5, VN1R4, DNASE2B, IGFN1, LSM14A, SEMA6B, SNAP91, IL17RA, DST, IRGQ, ASXL1, PRAMEF1, EIF5A2, MRPL24, CRACD, SLC52A2, CEACAM5, SPNS1, KAT2A, ELP3, MC5R, MELK, JUP, NRXN1, CD300C, ANKRD30A, OGDHL, LRP1B, NHSL1, NTRK2, PECR, TBX2, NFATC1, GJA10, GDAP2, DSG1, KLHL1, INPP5F, CYLD, MAX, BARX1, CERKL, THSD7B, KBTBD3, EPRS1, NUP205, GAS2L1, RAD54B, TTLL5, SEMA4D, CHRNA6, FAT4, SMO, MAGOHB, IQGAP1, SLC5A12, DUSP7, OTUD3, EML2, NOD1, ZBTB47, TRIM47, DDX20, ADAMTS3, HELZ2, SRRT, NIPBL, ZC3H3, KIAA1755, CNTNAP2, HSPA12B, ST18, ZNF146, H3-3A, CRB3, MX2, ZHX2, SLC6A14, RB1, SAMD12, PGBD5, FBP2, ZXDB, INO80D, NAP1L3, ZRANB2, KDM6A, EIF1AD, SLC35E4, ARFGEF2, GP1BA, FLCN, NCR3LG1, MYOG, ATP1B4, ZNF43, CCKAR, KTN1, CELF3, CDH23, ATP13A3, RAG1, KCTD11, MPO, NFKBIZ, PHF20, RAPH1, SGCB, L1TD1, ZIC5, ZNF302, JPH3, TDP1, SUPT4H1, SERINC4, IRF3, GAL3ST3, OXR1, CDH11, FOXC1, GGNBP2, MS4A4A, OR2Z1, SEMA4B, CLNK, XKR5, HAPLN1, GRIA1, DEPDC5, GCSH, WNK1, THSD7A, PCDH12, GFRAL, PATL1, INPP5A, MYT1, PACSIN1, SIRPB2, BBX, TOR3A, FAT3, STEAP3, NPR1, GPR37, SLC19A3, NEURL4, RYR3, UTP15, THAP9, DLAT, TRPV6, CDH22, FZR1, ZNF738, RNASE12, CNOT1, TENM1, RREB1, LRP2, MYH7, CRTC2, OR10C1, MYO7A, ANAPC7, SRP72, EDEM3, PTCHD4, EIF4B, LRAT, FNDC3B, SCN5A, CLDN19, CNTN4, LIF, IFI44, CNN2, MCC, TP53I13, SNX7, FLG, ASCC2, OR13D1, MROH2B, CACNA1F, PCDHA5, PDZRN3, ZNF705G, TMEM164, RILPL1, MYOM1, PRSS1, ABCC12, PKHD1, MRS2, SLC7A14, CTU2, PADI1, PLA2R1, IPCEF1, CFAP92, MAPKAPK2, PCP4L1, ZNF761, WDR89, OR2F2, IMPACT, PURG, UBXN11, STARD9, CLSTN2, KNDC1, INSYN2A, FSHR, DRD1, PLPP3, H2AC1, PAPPA, ANKS1B, ZSCAN5B, FLT4, PLIN3, PRDM10, PSMA3, TTN, TRPM6, NDC80, MTHFS, SVEP1, SHB, DBN1, BCKDK, NOL6, DCUN1D4, CACNG7, UBN2, ANKRD55, RBM33, MYMK, POLR2A, MAN1C1, DDX43, ZNF527, MED15, SPHK2, TEX14, INPP1, UBE4B, FGF5, ANAPC4, E2F2, KCNH5, PSG11, TMEM201, MINDY2, SOCS4, TBX15, PCNX2, FAM184A, ZNF829, HELZ, NPFFR2, ZNF578, ABCG2, SLCO1C1, CDC42EP4, NOVA1, HPSE2, SBK2, POFUT2, CBL, ZNF208, MUC4, NCAM1, FMNL1
Column: 41467_2018_6485_MOESM9_ESM.xlsx-6A_EXONIC_SNV_VALIDATION-GeneName
Caption: Supplementary Data 6

Genes (495): SLC22A6, IL25, COL27A1, SPTA1, RAB4B, MEI1, PCDH10, PCDH19, ZSWIM8, NHSL2, ZMIZ1, CHD7, ZNF148, USH2A, EVPL, RSPH6A, ENG, SIGLEC8, ESPN, NAV2, CCDC88C, RGL2, COL5A3, WDR6, IL9R, ITGA3, TNPO2, MED9, DNAH1, SPAM1, MAGIX, WDR62, VRTN, FAM178B, CTNND2, LARGE2, TLE2, EXTL1, CDHR2, PASK, GADD45GIP1, KRTAP4-4, TRPV2, BHMT, DGAT1, KRTAP10-9, TPCN1, CPLX2, AHNAK, AMACR, GATA4, PIP5K1C, NOXA1, CHD4, UNC5A, BTBD7, AFM, MAPKAPK3, ZNF469, ZSWIM6, SGSM3, DIAPH1, UTP3, CHD6, ATXN1, SUZ12, RNF213, LYPD5, CCDC146, NKRF, MYO1F, MAMSTR, INSM1, WDR55, ZNF609, MN1, TENT4A, PEG3, DAB2IP, BPTF, MED15, AHDC1, TRERF1, FAM186A, MMEL1, MAP4K2, TTLL10, KIF1C, KIF7, GPR37L1, PDE1B, ZBTB47, SYT15, B4GALNT4, POU5F1, TIE1, RGS22, FBRSL1, SIX3, FNTB, NUCB1, GOLGA6L10, SLC35A4, MUC5B, USP35, NKTR, ARHGEF40, GAS6, KAT2A, FOXD4L1, OCSTAMP, GPR179, PPRC1, NKX2-2, IQSEC2, REN, NID2, OR52N4, HDAC2, KLK9, MSH4, HDGFL1, PRKCSH, KRT38, SLC44A1, FAM151A, FRG2B, PTCH2, KSR2, KRTAP5-10, NANOS3, P4HA2, CACNB1, PURB, FKBP11, NAP1L2, GSE1, GLIS2, KDM5A, PSD, GABBR1, PLEKHG2, PRCC, MFAP3L, GOLT1A, TIMELESS, DLAT, MARF1, PSAPL1, ZNF804A, ZC3H3, MUC4, ABCG4, SYNE3, CISD3, GZF1, NOM1, TRPM5, MOG, ZNF831, ADCY4, NCAN, MNX1, GNL3L, HSPA6, SLC34A1, FOXP2, ITGB2, SPATA31D1, KRTAP12-2, TBXA2R, GPRASP3, DEFB118, CNOT3, TET3, HSPG2, LRRC59, SALL2, EEF1D, ASTN2, ATG9B, EFHC2, GRHL1, TREX1, TUBB3, ZFPL1, PCNX4, SIPA1L3, HRC, TSC22D2, NSUN5, TOX3, COL9A2, ARHGAP32, SPATA2L, SETD1B, PIGB, DHRS13, TMCC1, SLC25A47, TEX55, SOX13, RTKN2, BMP5, ARHGEF2, RHBDD1, POLG, PTN, COL16A1, TRHDE, ESAM, SRRM3, SCAP, CARD11, NCR2, EMILIN3, COL18A1, LZTS2, TIGD5, CATSPER4, RPTN, ENPP2, DZIP3, HELZ2, SYT8, PLEKHG5, PQBP1, ADAMTSL1, MST1, DRD5, PTTG1IP, RUSC1, MMP20, MTMR10, ACOX3, PRSS50, EPS8L1, RIPPLY3, MTG1, ASH1L, MRAS, INSM2, SLC24A1, DTX2, CNST, MRO, TNS1, TAF1C, ZC2HC1B, FGF7, S100A6, KCNN3, CDC42EP4, MDFI, COQ9, WDR90, CCDC136, NOBOX, VCPIP1, GNA13, MOGS, DCD, OGDH, MBD3, ITPRIPL1, FOXJ2, MTR, AGRN, TIMM50, RNF31, TSPYL4, HECTD4, GCGR, ANKRD36, HIRA, C8G, FMN2, CBS, ZFAND2B, UPK3B, DDX11, KRTAP4-9, SNAPC4, NAP1L3, GFOD1, AKAP9, MAGED2, COL5A1, OAZ3, EBAG9, CEP295, DNHD1, ATP5MC1, POLQ, MAP3K7, ABI2, BCL9, ALDH8A1, CD93, POLE, PCDHB2, PRKD1, MYOF, HNF4A, AMMECR1, TIAM1, DIP2C, ZNF395, DNAH6, VWF, KRTAP2-2, SLC8B1, SPDYC, SPG7, TRRAP, LYPD3, SHANK3, NF1, IFFO1, AP2A2, TPRN, RAD54L2, ZNF862, HOXB3, PPP1R10, ARHGEF1, OSBPL3, SLC4A3, KPNA3, MFSD6L, MEGF6, DMXL1, ZNF746, BRINP3, AKNA, KRTAP10-11, GTF2F1, SRRT, POU4F1, GAS2L1, GRK2, NECTIN1, ADAM23, ZNF598, TNK2, PRKRA, CXCL16, PABPC1, ZSCAN21, KANK2, HIVEP1, MYEF2, IL16, SUPT6H, SATB1, TMC8, LGR4, TIMP4, NCKAP1L, CWF19L2, ZIC2, HRAS, NHERF4, CACNA2D3, NOTCH1, MYO1H, IK, PRDM10, KCNH4, TOP3A, GRIN1, FOXN3, PIGZ, TP53, POLL, ABCA1, SLC25A5, P3H1, CPSF1, IQCF1, PYGO2, NUP62, ZNF814, ZNF365, KMT2C, ATF7IP, SLTM, IRS1, TNFAIP2, CTBP2, POSTN, MADCAM1, PHF21A, SORBS2, BPIFB3, SPINK8, SLC34A2, FARSA, ITPR2, ACAP1, CFAP184, CNDP1, CRTC2, OR2M3, RBM10, CNKSR1, PCNT, MSANTD1, F8, RGPD3, OSGIN2, SOWAHC, AGPAT4, DNAAF8, OTOF, BCL2L2, CTAGE9, GMPR, ANKRD35, TBC1D22B, VWA5B1, PHACTR2, PLXNB3, CTDP1, EDC4, LRP1, PHRF1, CYB5R4, TPD52L2, PNISR, CDC27, PAXX, MRC2, PRB2, EPHB6, NCOA6, MIEF2, APBA2, POLR2J, NR4A3, TAS1R1, AMELX, MORC2, CELSR1, NCKIPSD, TMC4, SUGCT, AGAP2, EVC, DNAJC2, NDC1, ZNF517, PITPNM2, LOXL3, MYH9, PKP1, CASZ1, COPZ2, MON1B, AQP7, ZNF34, CPAMD8, LARP1, MRTFB, KIF5A, TMC1, HRCT1, RFX5, OPA1, SIK3, PCSK9, PLIN4, XKR7, SURF2, NECTIN4, FHDC1, KNOP1, IFIH1, KRT31, CSF3R, SPEG, COL6A2, ANTXR2, FOXD4L5, GSX1, PVRIG, HDGFL2, KRTAP4-7, TENT2, MLEC, STAG2, C6orf15, RPS6KB2, VDR, ZNF48
Column: 41467_2018_6485_MOESM9_ESM.xlsx-6B_EXONIC_INDEL_VALIDATION-GeneName
Caption: Supplementary Data 6

Genes (52): KLF6, NCKIPSD, CREBBP, ETV6, NUTM2B, BTG1, SEPTIN8, IRF4, RB1, CBL, BCL9, CBFB, CCND1, FLCN, RTEL1, IKZF3, CCNE1, RPL35A, HRAS, EBF1, KDM5A, GLI2, SPECC1, SDHB, FRG2, USP9X, MYC, FANCD2, KDM6A, RPS17, TP53, BCOR, CCND2, IKZF1, BRD3, FUS, NACA, PAX5, POU5F1, POLE, MYCN, RECQL4, XRCC2, NSD2, TFRC, CDKN2A, MYB, PTEN, LEF1, NR3C2, NF1, TBL1XR1
Column: 41467_2018_6485_MOESM11_ESM.xlsx-8_SUB-ARM_CNV_COMPARISON-Target_Gene
Caption: basis rather than as a full clinical assay validation. Combined WES and RNA-Seq identified 7**8**  Supplementary Data 8

Genes (70): CEBPA, BCOR, ETV6, ALK, PDGFRA, TP53, MYB, USP9X, TBL1XR1, KRAS, CDKN2A, IDH1, SMC3, H3-3A, PIK3CA, NRAS, U2AF1, MYCN, NSD2, SETD2, NPM1, DNMT3A, CBL, PMS2, FBXW7, DDX3X, GLI2, EBF1, ASXL1, PTPN11, BRAF, IL7R, LEF1, SDHA, SMARCA4, BTG1, KDM6A, TET2, GATA2, PTEN, KIT, NF1, NR3C2, ASXL2, ZMYM3, CCNE1, FLT3, STAG2, KMT2C, USP7, IKZF1, BRCA2, WT1, NOTCH1, CTNNB1, TCF4, IKZF3, RAD21, MYC, APC, CREBBP, JAK1, PAX5, SH2B3, RB1, CCND2, ATRX, ARID1A, ZFP36L2, ZBTB7A
Column: 41467_2018_6485_MOESM10_ESM.xlsx-7A_ALL_PATHOLOGIC_FINDINGS-Gene_Locus
Caption: for de novo detection; details are provided in the Supplementary Methods and Supplementary Data **7C**  Supplementary Data 7

Genes (47): BRAF, WT1, SMC3, KDM6A, SETD2, ARID1A, FLT3, ASXL2, ZBTB7A, SMARCA4, KRAS, ZFP36L2, ATRX, NPM1, IDH1, TET2, SH2B3, ASXL1, CREBBP, BCOR, FBXW7, KMT2C, BRCA2, DDX3X, CTNNB1, KIT, CEBPA, H3-3A, RAD21, NF1, TP53, PTPN11, ETV6, APC, ALK, RB1, JAK1, SDHA, NRAS, U2AF1, PMS2, STAG2, ZMYM3, GATA2, PIK3CA, NOTCH1, IL7R
Column: 41467_2018_6485_MOESM10_ESM.xlsx-7B_PATHOLOGIC_SNVINDEL_DETAILS-Gene_Locus
Caption: for de novo detection; details are provided in the Supplementary Methods and Supplementary Data **7C**  Supplementary Data 7

Genes (7): SH2B3, CEBPA, ASXL1, NF1, TET2, NRAS, FLT3
Column: 41467_2018_6485_MOESM10_ESM.xlsx-7C_WES_MISSED_DETAILS-Gene_Locus
Caption: for de novo detection; details are provided in the Supplementary Methods and Supplementary Data **7C**  Supplementary Data 7

Genes (558): MAP2K2, NRAS, THRAP3, BRD4, NUMA1, TMPRSS2, BCL11B, CBLB, SPECC1, RBM15, CREB1, TRIM24, CDKN2A, EGFR, NR4A3, POLE, TRB, PBRM1, MRTFA, RET, MAX, SET, HNRNPA2B1, RTEL1, NTRK3, SETD2, DDX6, SEPTIN9, VHL, PBX1, LYL1, SDHC, EZH2, JAK2, CDK4, DUX4, NBN, TET1, EP300, SH2D1A, POU2AF1, ATRX, NTRK1, AFF4, FRG2, TP53, BCL2, APC, PTCH1, TAF15, CIITA, CDK6, RB1, LCK, MSN, JAZF1, KDM5C, AXIN2, PRKAR1A, RBM8A, EWSR1, LAMA5, MITF, HOXC11, ARNT, LCP1, DEK, TGFBR2, KDR, LIFR, TCF12, PRF1, ALDH2, PDGFRA, TPM3, SHOC2, ALK, DICER1, MYCN, GREM1, SOS1, ERCC1, NKX2-1, HOXA11, ZNF331, LMO2, PDE4DIP, FANCM, COL1A1, KLK2, RPS7, KDM5A, P2RY8, CASP8, DDB2, GMPS, NSD2, CD74, TERT, JAK1, CHN1, CANT1, ZRSR2, DAXX, BTK, PIM1, SPRED1, FLI1, RPS24, MYD88, MYC, SUFU, TCF7L1, ELF4, RPL5, BCR, EIF3H, BUB1B, TLX1, AKT1, CD274, HMGA2, MSH6, CTNNB1, DIP2B, RAD51C, RAD50, TNFAIP3, MUTYH, POLD1, LRIG3, BCL11A, PALLD, BMPR1A, IGL, MECOM, CRLF2, TCF3, MAF, SCN9A, NACA, TRD, HOXA9, HERPUD1, SOX2, RPL35A, NCOA4, KMT2D, LASP1, FLT3, BMP4, FUBP1, CBLC, LMO1, U2AF1, RAD51D, PDGFB, SDHA, GNA11, EXT2, BAP1, FGFR1, ERCC4, HOOK3, ERG, SH3GL1, SMARCB1, TINF2, OLIG2, PCSK7, BARD1, FBXW7, RHBDF2, BCL9, TCEA1, BRCA1, DUSP10, RAB27A, CYLD, OMD, RAG2, MYCL, FOXO4, RALGDS, FRG1, KAT6B, BCL10, TRG, H3-3A, MLLT6, BCL7A, DKC1, TRA, CEP43, SUZ12, RAF1, PAX7, KIF5B, KRAS, CARD11, LHFPL6, FNBP1, SLC34A2, IL7R, TPM4, MLLT1, CCDC6, FANCC, ARID2, DNMT3A, GATA2, RHPN2, NUTM2A, XPA, RHOH, CRTC1, DNM2, FOXP1, BRAF, ABCA4, NSD1, CCNB1IP1, BRCA2, TAL2, NCOA1, MLH1, NUTM1, POT1, DDX10, TAL1, MYNN, SLC45A3, IGK, ACSL6, GATA1, PRDM1, WRAP53, PAX8, CIC, CDC25A, TRIP11, MUC1, GNAS, PALB2, NPAT, CDKN1A, RNF213, YWHAE, ACSL3, G6PC3, AKT2, CCND1, RABEP1, HOXA13, MDM2, FANCB, EXT1, ERBB2, FHIT, JAK3, TRIM33, NUP214, ARID5B, RECQL4, TGFBR1, XRCC2, EPS15, PHF6, AFDN, STXBP2, CLP1, SMAD7, MNX1, BRIP1, MEN1, CDX2, CAMTA1, HOXC13, ASXL1, MN1, IL6ST, UNC13D, SEPTIN5, AFF1, NFKB2, FGFR2, MDM4, TMEM127, NOTCH1, HOXD13, IGH, SNX29, LPP, PPARG, RMI2, FOXO1, XPC, PICALM, MAP2K1, AFF3, PRDM16, SMC1A, KTN1, SF3B1, TSHR, KMT2A, FEV, IDH1, ELK4, KDM6A, MLLT10, REL, NCKIPSD, ATIC, PPM1D, CDC73, ABL1, FANCD2, MAML2, PMS1, POU5F1, FIP1L1, KDSR, MALT1, KIT, CLTC, TCF7L2, NOTCH2, HRAS, FANCA, FCGR2B, CCND3, CHCHD7, ASPSCR1, CD79B, SRSF3, JUN, EIF4A2, FSTL3, PER1, FLNA, MSH2, PIK3R1, CNBP, ABL2, RUNX1, IGF2R, PDGFRB, WWTR1, BCOR, IKZF1, FOXO3, GPHN, CREB3L1, TFPT, FANCE, WT1, TLX3, TET2, MYB, PRCC, SSX2, CDK12, CDKN2C, PTEN, TTL, NONO, FCRL4, MED12, SEPTIN6, TFG, ELN, SFPQ, POU2AF3, CCNE1, BCL3, CBL, ECT2L, RARA, XPO1, POLD3, RAP1GDS1, GOPC, CREBBP, NF2, PIK3CA, SRGAP3, BRD3, ZBTB16, SH2B3, MTCP1, HAX1, PPP2R1A, SRSF2, ARID1A, MAP2K4, CCND2, PRRX1, CLTCL1, HMGA1, HSP90AB1, NUP98, ETV6, TRIM27, AMER1, AKAP9, PMEL, PATZ1, FANCL, ZNF521, FGFR3, NIN, STK11, ZMYM2, RPL11, PTPN11, MLLT11, MFN2, HLF, SDC4, CBFA2T3, NHP2, MSI2, DDIT3, CDH1, SBDS, IL21R, PINK1, SS18, EPCAM, TENT5C, RAG1, KLF6, CASP10, TSC2, ITK, ERCC5, NF1, PLAG1, CBFB, ACKR3, RPS17, GOLGA5, MLLT3, CDKN1C, WIF1, MAFB, KAT6A, CARS1, PCM1, TSC1, EML4, ABI1, ERCC3, ABRAXAS1, FH, MPL, FANCF, IRF4, KMT2C, SOCS1, RANBP17, USP6, CDH11, SMARCA4, VTI1A, HIP1, CHIC2, SS18L1, SSX4, ZNF384, WAS, PML, DDX5, TOP1, TNFRSF14, RPN1, EZR, EBF1, KIAA1549, TYK2, PMS2, OTX2, NOP10, SSX1, TPR, ETV5, SHROOM2, SDHAF2, ERCC2, RPL22, CHEK2, RAD51B, PAX3, TNFRSF17, NCOA2, KNL1, BIRC3, RPS19, SCG5, CREB3L2, FANCI, IDH2, SMO, FAP, WRN, TFRC, PAX5, TFE3, FOXL2, ETV1, NDRG1, ARHGEF12, ARHGAP26, NUTM2B, NPM1, NFE2L2, PHOX2B, HSP90AA1, ABCD1, PSIP1, TCL1A, GAR1, PDCD1LG2, SDHB, BTG1, STX11, CNTRL, NFIB, CEBPA, ROS1, SMAD4, ATM, HEY1, GNAQ, FBXO11, DIS3L2, ELANE, FLCN, BLM, MET, GATA3, MRE11, GAS7, BCL6, ELL, SDHD, CD79A, IL2, COX6C, GPC3, CRTC3, HOXB13, ETV4, H4C9, SYK, MLF1, FUS
Column: 41467_2018_6485_MOESM12_ESM.xlsx-9_SOMATIC_CANCER_GENES-Gene
Caption: (i) Hotspot SNV/indel mutations from any cancer type from known cancer genes (Supplementary Data **9**)  Supplementary Data 9

Genes (61): MEN1, CBL, NF2, CDK4, WT1, SDHA, VHL, TMEM127, RUNX1, NRAS, MAP2K1, SHOC2, STK11, SDHB, TSC1, BRCA2, ALK, DICER1, APC, PHOX2B, RAF1, CDH1, PALB2, BAP1, PTCH1, SDHAF2, SMARCB1, SOS1, TSC2, PMS2, TP53, HRAS, SUFU, NF1, MAX, EPCAM, PAX5, MAP2K2, MSH2, PRKAR1A, SDHD, SDHC, CDKN1C, RET, SMAD4, BRCA1, PTEN, SMARCA4, CEBPA, CDKN2A, BMPR1A, BRAF, FH, MUTYH, KRAS, MSH6, GATA2, MLH1, RB1, PTPN11, CDC73
Column: 41467_2018_6485_MOESM8_ESM.xlsx-5_GERMLINE_CANCER_GENES-HGNC_Symbol
Caption: well as germline non-silent mutations and CNAs affecting 61 cancer predisposition genes22 (Supplementary Data **5**)  Supplementary Data 5

Paper: PMC6160438
